Paper: PMC13753304
Gene lists read by software from the paper's tables and supplementary files (Rummagene). Names were converted to human gene symbols, whatever the organism studied; row order is not kept.

Column: v1.xml-Table_2-Name
Genes (11): F8, CD1D, F10, F2, F7, ATP5PF, CD1A, F9, CD1C, F5, F3
